Gene lists read by software from the paper's tables and supplementary files (Rummagene). Names were converted to human gene symbols, whatever the organism studied; row order is not kept.

Genes (14): ATG16L1, ATG4A, ATG4B, ATG5, ATG7, ATG9B, CASP8, DAP, DRAM1, EPG5, GAPDH, STK11, ULK2, WIPI2
Column: 40659_2022_Article_397.nxml--Gene_name
Caption: (Takara, Japan) according to the manufacturer’s instructions and the following PCR condition: in a **1**  PCR primer sequenceWIPI2ATG4BATG9BATG7STK11EPG5DAPULK2ATG16L1DRAM1CASP8ATG4AATG5RAB27aGAPDHU6miR-4535miR-93-3pmiR-1246miR-1268amiR-592miR-4281miR-3529-3p

Paper: PMC9526915
